Source: Rummagene, which extracts columns of genes from supplementary tables. Genes are given as human symbols even where the study used another organism, and not in the table's order.

Genes (12): SEMA6D IL1B FDFT1 EDN1 CCL2 FADS2 FABP3 PCK2 TRIB3 IL6 SERPINE1 CXCL8
Column: cancers-14-05215.nxml--Gene_Symbol
Caption: μM, or the Gefitinib+IKK16 combination (10 μM and 2.5 μM, respectively) for 24 h (**Table 2**)  Potential roles of selected genes from transcriptome analysis. ↑ upregulate; ↓ downregulateCCL2CXCL8EDN1IL1BIL6SERPINE1PCK2TRIB3FABP3FDFT1FADS2SEMA6D

Paper: PMC9654813
